Paper: PMC8894263
Source: Rummagene, which extracts columns of genes from supplementary tables. Genes are given as human symbols even where the study used another organism, and not in the table's order.

Column: mmc1.docx-6-Target
Caption: Multimedia component 1
Genes (5): GRIA1, GRIA2, GRIN1, GRIN2A, GRIN2B
